Paper: PMC8160150
Gene lists read by software from the paper's tables and supplementary files (Rummagene). Names were converted to human gene symbols, whatever the organism studied; row order is not kept.

Column: 41598_2021_90556_MOESM9_ESM.xlsx-Sheet1-Symbol
Caption: basal edges (gray). The nodes (green) represent the known drug target genes (Supplementary Table **S2**)  Supplementary Information 9
Genes (43): ABL2, ACVR2A, ACVRL1, ADH1C, ATP1A2, BIRC3, CA9, CACNA1A, CD274, CFB, CHRM4, CSF1R, CXCL10, DDC, ENTPD1, FCGR2A, FGFR4, FNDC1, FOSL1, GABRR2, ICAM1, IDO1, IFNGR2, IL1A, IL1B, IL23A, IL3RA, IL6, INHBA, MDM4, MMP9, NTN1, PDGFB, RGS16, RORC, RPS6KA2, TIPARP, TLR9, TNF, TNFRSF9, TYMP, UGCG, VDR
